Paper: PMC7400786
Gene lists read by software from the paper's tables and supplementary files (Rummagene). Names were converted to human gene symbols, whatever the organism studied; row order is not kept.

Column: MOL2-14-1719-s001.docx-2-Genes
Caption: II and the remaining 18 patients were diagnosed at stage III or IV (Table **S1**)  Fig. S1. Distribution of mutations detected from tumor tissues and plasma. Fig. S2. Frequency of CH‐related mutations detected from PBCs by age increases with patient age. Table S1. Clinical and pathological characteristics of the study cohort. Table S2. Sequencing coverage and performance parameters. Table S3. Summary of all mutations detected from tumor tissues. Table S4. Summary of all mutations detected from pre‐operative plasma. Data S1. Supplementary Methods  Click here for additional data file
Genes (10): ERBB3 TP53 MTOR BRAF GNAS APC KRAS EGFR FBXW7 PIK3CA

Column: MOL2-14-1719-s001.docx-3-Genes
Genes (9): MTOR GNAS FBXW7 BRAF EGFR TP53 KRAS PIK3CA APC
